Paper: PMC6977392
Gene lists read by software from the paper's tables and supplementary files (Rummagene). Names were converted to human gene symbols, whatever the organism studied; row order is not kept.

Column: LSA-2019-00536_TableS10.xlsx-Brisbane_6_hour-Unnamed_7
Genes (99): FTSJ1, CENPQ, HOMER2, ZEB1, HELLS, DGKI, DGKE, SLC5A8, ZNF717, PLCH1, TAF1B, RO60, TP53RK, MECP2, CDK14, ABCE1, IGF2R, S100A16, STEAP1B, RBM39, ST7L, RNF32, KIFC1, STAC, EPHB1, TMEM260, TSPAN14, INPP4B, ZPBP, CRYBG2, USHBP1, UBA6, ZXDC, RIC1, TOP2A, NEK2, MAP3K2, MICOS10, LMBR1, CKLF, FEZ2, TSPAN9, UTY, MMS22L, NEDD1, NLRP2B, HAT1, RRP36, CLPB, BLZF1, RBCK1, ZNF221, BABAM1, HPSE2, SLC25A12, MSMO1, ERMP1, FANCL, BUB3, SLFN11, DTL, HMGN4, INCENP, TLE1, LRRC75A, UBE2V1, BOLL, LIMCH1, FBXO5, CMTM1, HLA-A, RPL31, OSMR, EMC2, LDB1, OTUD4, RBM19, TMEM185B, MRPS22, DNHD1, SNAP47, PCM1, POU2F1, HSDL2, NBPF3, RCC1L, LZIC, SIL1, SRFBP1, CRIM1, FDFT1, CKLF-CMTM1, NSDHL, GLRX2, SLC13A3, C17orf67, RAB28, SMG9, PDE4D

Column: LSA-2019-00536_TableS10.xlsx-Brisbane_24_hour-Unnamed_7
Genes (217): HLA-A, CSE1L, ERBIN, SFTA2, HOMER2, EXOC8, GLCCI1, PLCH1, SEPTIN10, ZWINT, IFITM2, LPIN1, LDB1, RIC1, TPTEP2-CSNK1E, ATG10, B2M, TRIM69, USHBP1, MID1, XNDC1N, SMC2, RFC3, TBX18, MCM5, DTL, AP3B1, ABCD3, FDFT1, STK17B, KCNIP4, RANBP17, HLA-B, DEK, LARP4B, LRRC8D, ERCC6L2, IFI44L, DCP2, SLC3A2, CSNK2A1, SNRPB, ANKRD23, HMGN4, RALY, RPL10, HSPA13, CEMIP2, ANKRD12, KIF2C, CERT1, PACRGL, CLPB, TOP2A, COBL, MELK, MICOS10, GOLM1, ZNF700, ATF7IP, LRRC75A, KPNA2, RPS20, PDE7A, RBMX2, EIF2A, HNRNPR, FBXO5, SMC4, DAPK1, GGCT, RPL13A, ZHX3, HIF1A, PNPLA3, POU2F1, KITLG, ENO4, NIM1K, RIOK2, SMC5, VOPP1, SIL1, ESYT2, BICC1, RPS23, CGAS, KCNAB1, RNF32, PANK2, LMAN1, EFEMP1, EHBP1, PKD2, TSPAN14, NCAPH, ZBTB16, ASPM, SNX24, IFITM3, COQ4, TANK, PTP4A1, SECISBP2, MSH3, ATP23, TPX2, CEACAM19, SPATA24, STXBP5, TXNRD1, ITGAE, LIMCH1, OXNAD1, HMGCS1, CENPH, CNNM3, PANK3, PEDS1, RIGI, INPP4B, SHTN1, EEF1A1, CD59, MTFR1, GALNT7, HERC1, TAF1B, NME6, PROB1, RBCK1, ZMYND8, SOCS5, ZNF66, TMEM230, SMCHD1, DNASE1L1, CKAP5, PLCG1, HPSE2, WASHC5, CFAP119, CPAP, UBA6, ZNF221, CRYBG2, SLC38A1, ADAR, RC3H2, INCENP, C4orf46, PTEN, USP25, MRPS30, RPS3, COG5, TRIM7, HMMR, RPS11, ZXDC, SCLT1, GALNT1, PCNA, STEAP1B, LMBR1, HASPIN, SLC26A5, NAMPT, WDSUB1, EIF2S2, ACO1, CENPA, STRIP2, OSMR, HSD17B11, IFITM1, GNL3L, ANKRD39, VARS2, FAR1, SGO1, RNF40, DBF4, UBE2V1, SERP1, CD46, HLA-C, SMAD5, IDI1, EPHB1, NLRP2B, TSPAN9, PTPN4, SHPRH, ZNF589, APMAP, KIF11, SQSTM1, BABAM1, IFIH1, CCDC124, ASTN2, SLC20A2, NSMCE2, ACSS2, MSMO1, MRPS22, DEFB131B, MED21, IFI44, TMEM185B, RAE1, HMGCR, ERMP1, RNPC3, GDAP2, MMS22L

Column: LSA-2019-00536_TableS10.xlsx-Udorn_6_hour-Unnamed_7
Genes (343): RPS23, ZNF721, FOXK2, CRLF3, CENPI, SF3B4, RAD21, ZBED4, EFCAB13, HPSE2, FBXO10, INPP4B, TCEAL4, ZNF416, FBXO5, DKK1, NCR3LG1, DOCK7, COL9A3, ACOT13, DUSP1, IMMT, SMC2, KLHL5, DYM, DARS2, SLC20A2, CRLF1, RNF32, MANBA, STAU1, GALNT1, CDCA8, LRRC51, SAP30BP, GOLM1, SFPQ, SAFB2, HOMER2, HSP90B1, CNOT8, LMBR1, STPG4, KRT7, SNRPD3, ZNF337, SLC23A1, MSH4, FAM149B1, ABCE1, COL8A1, ZPBP, GLO1, TSPAN9, MAPKAPK5, EIF5A2, RPS11, LY75, TRIM7, SNRPB, BOD1, PXDC1, RPS20, TTYH2, KLHL20, RAD50, SETD3, RBM22, TRIM44, LDLR, RPS3, WDR38, AASS, XPO6, DBT, CDCA2, MNMIP1, DSE, PHF1, KCNS1, RIOK2, SMCHD1, GCN1, CDK1, TCFL5, SPIDR, PTP4A1, CENPQ, PLEKHG2, MELK, IFITM1, NELFA, SERPINE3, VOPP1, RPL13A, RNF24, UBA52, RBM4, PSMA6, PCSK9, SPIRE1, ADK, SGO1, MTIF2, MICOS10, EVA1B, SEM1, CLEC3B, OTUD4, RIGI, ACO1, HSDL2, HELLS, KIAA1549L, TRAF6, EPB41L4A, UBB, SLC3A2, TSPAN14, RFC4, EGR1, MRPS22, METTL23, SP100, ANXA2, RPS29, HMGCS1, UTP23, USHBP1, IFITM2, HDDC2, NEK2, HSPE1-MOB4, GNL3L, PARD3B, IFITM3, ASIP, KCNB1, PPP1R15A, DNAJC9, RNASEH1, MTO1, RPS3A, CRYBG2, SLFN11, BRWD1, ZNF155, NRBP2, INTS6, DNAH14, MOCOS, RPL31, IFI44, CENPH, RBCK1, PDK2, TMEM123, MTMR11, PMS1, YY1AP1, TNPO1, CENATAC, SEC11A, ZNF431, NFE2L3, CSNK2A1, SC5D, STXBP5L, PAIP2, ARHGAP29, INPP5F, BCL2L1, CCDC134, TMEM185B, SLC22A5, BTF3, LSS, UQCC6, NUP210L, TAP2, IFNE, ENDOV, CEP295, THUMPD3, ZNF235, RCC1L, P4HA2, HLA-A, TACC3, APMAP, CCDC66, BABAM1, ZNF714, DNHD1, ADAM22, MXD1, EPHB1, B2M, CENPN, RABEPK, TRNAU1AP, MCMDC2, PNO1, DCAF16, JDP2, SH3D19, EMC2, FBLN7, ZXDC, DTL, MIGA1, TRAM1, ACAT2, DENND4C, RPL6, STEAP1B, ZNF221, MTAP, FASN, PPP3R1, QTGAL, SASS6, PLA2G10, PFKFB3, CLDND1, GLRA1, POMK, THSD4, INCENP, UBA2, ITGA3, APOL2, LRRC75A, ZNF850, TGM6, MTDH, ATG10, IFI44L, LRRFIP2, SLC5A8, HSPE1, ESCO2, SLC16A14, PUF60, SLC16A12, BOLL, LSM8, CLBA1, SIL1, HLA-B, NEDD1, MANF, NEIL3, INTS12, PLCH1, MAP4K5, KRABD2, IQCB1, ST7L, CBR4, HSPH1, FAM227B, RNF130, DDAH1, ZNF417, FAM169A, HNRNPH1, NIM1K, APOL1, HERC1, LURAP1L, ATF4, LIMCH1, ATF7IP, WASHC5, DOCK3, C8orf89, STAC, LAMTOR1, CTNND1, ZNF92, NLRP2B, ZBTB35, SLC25A10, CDK14, RYK, HSPD1, CPOX, FAF1, EXOSC7, ATIC, TDRP, ECD, LIPA, IFIT2, PGD, ARHGAP32, NUP153, LY75-CD302, VDAC3, TULP2, DYNLT2, GEMIN5, ZFAND3, NUDT13, MSMO1, MZB1, SECISBP2, RPL27A, DGKI, SRSF2, RPL35, SRFBP1, BICRAL, HSPA4, MCM3AP, GALNT7, TMEM267, ATF2, PPAT, WDPCP, RPL37A, C8orf33, KIF2A, MED21, POU2F1, BCAR3, LDB1, EEF1A1, NAALAD2, MRPS30, RUFY1, RPL38, GIN1, ZNF195, KRT86, KIFC1, RMDN2, IDI1, SRP9, CD59, ALCAM, DBF4

Column: LSA-2019-00536_TableS10.xlsx-Udorn_24_hour-Unnamed_7
Genes (1857): CPT1C, CNOT11, TIMP2, JPT1, SFPQ, HCN2, ZNF573, ARPC5L, HOOK3, TRIM25, FOXK2, ZNF254, RFC3, ANKRD44, RPL6, TOPBP1, MAVS, PTAFR, BIN2, ENSA, RNF14, RNF40, TGM6, ZC3H12D, NELFE, P4HA2, CCN2, GPI, NPC1, LRCH3, MICOS10, GNL3L, HNRNPC, GPBP1, SRSF12, KLB, ENTPD5, PIP5K1A, DNASE1L1, FPGS, RPLP0, TMPRSS2, RTEL1, ITFG1, TBCK, OVOL2, TRIM44, ANAPC10, MTIF2, CSF1, CDC23, TEAD4, ANKHD1, COQ3, DIAPH3, POGZ, PP2D1, ULK4, SMC2, USHBP1, SPC24, SAP130, ECH1, CLOCK, BCAS3, RNASEH1, DTL, GPX1, MTDH, ANKRD61, STIP1, PGAM1, ZBED5, TOP3A, MED21, STOM, MTMR12, PPM1G, LUC7L3, ABI1, NUP88, ARMC7, GLRA1, KIF5B, FNDC3A, ATG16L2, STAG3, CDC45, PFKFB2, REV1, RBMX, POLG2, SLC9C2, NEXN, NF2, RPRD1B, SLC22A2, NDUFS5, PRORP, TAF13, TRAF6, PMF1-BGLAP, TLK2, LARP1, RANBP3, STAM, CDCA5, ISG15, FRYL, GTF3C3, SPMIP10, FADS2, PRIMPOL, SLC3A2, HOOK2, NUCB1, SAV1, COBL, ZNF92, SLC25A12, PANK2, EBP, NSUN3, DNHD1, HIPK2, CDC37, ERBIN, GPATCH8, IDI1, SFTA2, ENTPD4, LCORL, PPTC7, PPP2CB, OSMR, ZMYM1, ZNF529, HGS, CBX3, LIN9, PARP14, FAF1, LIMCH1, RAD51AP1, DGKE, HERC3, PTBP1, TNN, PSMB1, VPS52, RIPOR3, PPWD1, MAPKAPK5, DENND5A, GOSR1, TSPAN9, EID2B, RAF1, NOL11, RNPC3, THUMPD3, IFIT1, GLYATL2, PPIA, SYT11, PCNX4, THOP1, TMPO, POLR3GL, BIRC5, MYCBP, C5AR1, SELENOK, ASGR1, NME5, BNIP1, PDE4D, AP5S1, CFAP92, UBQLN1, FEZ2, ABHD12, EIF1AD, HMGB3, PDCD2L, CPNE1, CACYBP, RIC1, SLC16A12, CANT1, ZNF625, BAZ1B, WAS, SNRPD3, H1-10, UBE2T, EXOC6B, B2M, UBE2N, HELLS, NSD1, MCMBP, TEFM, NSUN4, MIA2, WWP1, RHEB, AKIRIN1, LRP11, SPAG16, POU2F1, MAST2, ATF4, ATF5, ARID4B, GJC1, SDC4, ZC3HAV1, GCN1, ELAVL1, LDHAL6A, DCAF17, ARHGEF7, GLYATL3, RANBP17, MMS22L, HNRNPA2B1, PTK2, FAM149B1, LSM4, POU5F1, ZBTB4, ABHD14A-ACY1, FMC1-LUC7L2, TLE1, MAPK8IP3, BRD4, HPR, MRPS26, CDKN1A, SYDE2, VPS72, GLE1, TBC1D20, POM121, PGD, HLA-C, LAT2, BNIP2, ZNFX1, CLDND1, RYK, NCOA3, C8orf33, HNRNPU, CTSS, SIRAL1, SLC25A3, ZSCAN12, DSE, CCDC7, MX1, NPLOC4, PDS5B, ACBD7, SASS6, MRPL13, SH3D19, SANBR, PRNP, HLA-F, POLR1C, KANSL1, HMGB1, DAP3, SUPT7L, SCFD1, MRPS14, NPEPPS, HNRNPA3, YWHAE, USP25, WDR45B, GPBP1L1, SUV39H2, SLFN12, HMCES, ZRANB3, NPAT, NDRG3, NISCH, CLK1, RPRD1A, RBBP4, QTRT1, GBE1, RAB8B, SETDB1, RMC1, SRA1, PABPN1, TREH, IFITM1, CASP3, TUT1, SMCHD1, FBXL5, SEPTIN2, DAGLB, ATG12, SIL1, ATXN2L, CAMTA1, RAPH1, H2AZ2, ISY1, SEMA4D, RPS18, FAM169A, LPAR1, USP50, QKI, NF1, CRK, RUFY1, TDP2, RPL10, MST1, STK35, BCAP31, LMNA, GPHN, DYRK1A, IL6, HSPD1, TUFT1, DDX43, NLRP2B, OPN1SW, BOLA1, FAM168B, ATP23, TMED7-TICAM2, CUL1, SLC22A5, POMK, RC3H2, ITGB4, MRPS15, DCAF10, PSMD14, NUF2, COX4I2, MB21D2, ILRUN, LCK, RUFY2, GINM1, SMAD5, RBMS2, PRDX2, REC8, FKBP4, OSER1, SNRPC, EXOSC1, FKBP3, SEM1, RNMT, BAG2, SHPRH, TACO1, NEK11, WDR19, MAP2, BARD1, RBM22, ZHX3, AVPI1, FXR1, KHDC1, WDR38, CFAP36, FLOT1, SLC6A8, TAF15, DEGS1, ITGB1, TNFSF14, ATRN, ENDOV, SRFBP1, TASOR2, PSMB7, ZNF609, KMT2E, CKS2, APPBP2, ARL16, NEURL1B, PPA2, NDUFV3, ITCH, SRRM1, DNAJA4, RPS21, CEP250, KLF4, IFI44, PHF20, FREM3, SERINC3, PBDC1, HSPA4L, TEX26, CLIP4, SUZ12, ENO4, HLA-A, SLC26A5, HSPA1B, DUSP3, CHRM1, SGTA, TULP3, USP36, MOB4, SNX1, TBCA, MASTL, SAP30BP, CGAS, RHOB, STRN3, HAUS6, BIRC2, OXSR1, ZNF892, ART3, PROCR, NSDHL, SLC16A5, SKIC8, GOLGA4, NFKBIA, AP5B1, CLMP, FAM161A, RELB, ELF2, JMJD1C, UTP23, RPF2, DDX24, POLR2B, PCNP, TTYH2, PSAP, ADIPOR1, SLBP, ZNF283, CCNC, SEC23IP, MPLKIP, CLNS1A, SNRNP40, MRPL33, FAM111A, TPT1, DAPK1, STPG4, HNRNPH1, MICB, AZIN1, NUP54, SLC10A1, CDCA7L, CHRNA3, PANX1, EIF1, PACRGL, DCTN6, APMAP, RASAL2, CDCA4, PCNA, CREBRF, TCFL5, RIN2, TSPAN14, GLO1, KMT2C, AMPD1, MYO1C, ZC2HC1C, FLAD1, ID2, TDRP, POLR3F, ZNF57, NUDC, EFCAB8, LINGO3, MYOZ3, AMPD3, SPATS2, FUBP3, GNB1, MBOAT7, PTTG1IP, CNOT8, ZMYM5, NFATC3, AKR1A1, CTIF, CROCC, RABGEF1, NOM1, DOCK7, RPL21, CFAP119, FBXO21, TMEM39A, NDUFB1, TSLIG2, CNBD2, PDCD6, RPS15, ACSS2, EIF2AK2, KIF18B, CPOX, MOCOS, CLCN7, KDM2A, ASH1L, ACO1, HNRNPA0, MRC2, WDR4, HIBCH, EIF2A, PRMT2, TALDO1, G2E3, RNF213, MTFR1, PTPRG, KTN1, MELK, SELENOI, POLR2E, SFXN1, TUBGCP3, NUP62, RBM4, METTL24, RPS11, IRGM, HIRA, NUP210, STK17B, CPEB3, BAAT, PLVAP, STAG1, RFTN2, CCDC14, GLRX, MRPL38, ZNF441, SRPK1, ZNF385C, ACOX1, RAB7A, FER, MTAP, AURKB, AMD1, C2orf42, INVS, RCC1L, HMGN2, BMPR2, GTF3C6, NOCT, RPP38, PANK3, LMAN1, ACOT13, STX5, SYNJ1, TSLIG1, YTHDC1, TNNC2, SUPT20H, UBA2, BBC3, NFKBID, PIGL, ZXDC, KBTBD2, RCCD1, CNOT1, RPL31, PIGU, PAIP2, RHOA, HR, NFE2L2, H2AC6, DYNC1H1, TMEM156, DCLRE1C, SPART, TNFRSF10B, NKIRAS1, SCRG1, COQ10B, MIMS1, ZNF714, INPP5F, MSL1, ABCF1, PTGES3, DESI2, BOLL, DPYSL2, NDUFB3, UBE2R2, TRAFD1, TEN1, HARS2, INPP4B, CATSPERH, SCYL2, ME2, UTP6, NECAB3, LMBR1, UNC50, UBE2J2, COG1, PPP1R15A, BORCS6, ZNF12, KIF27, GGA1, LGALS3, MSANTD4, FCGRT, SPG11, HERC1, ZFP62, BTBD2, COA5, DEMA1, POLR1E, AP2B1, IFITM3, JUNB, EML4, ARPP19, PSTPIP2, MEGF6, PUS10, NAMPT, SRP9, FBXW11, EXOSC3, PTPN4, FBLN1, NEDD1, OASL, SNX14, ZNF44, NEK4, PMF1, LOC127814297, KDELR2, CCNL1, STYX, CSNK2A1, RANGAP1, ZGPAT, PMS1, ADAM22, AKAP8L, NCR3LG1, TMX3, FBRS, ZFAND2A, PUF60, TESK2, RPGRIP1, CENPU, KDM4A, MTHFD2L, NFKBIE, H4C9, WIZ, USP9Y, PRC1, ADAR, NDUFAF1, TRMT61B, REEP5, ABCA13, KDELR3, CCDC18, DRC9, SEC11A, HIF1A, TNPO1, SCARB1, SYNC, ZNF106, SNAI1, SNAPC3, ARHGAP9, IKBIP, PPP6C, NOAZFP, TPTEP2-CSNK1E, CETN3, OLAH, LRRC75A, UIMC1, YTHDF2, ADGRA3, MECP2, ADAP2, JMJD6, ZCCHC10, RPL34, ZDHHC20, NEK2, TMEM138, UBA52, MTF2, GCNT3, H4C11, SLC25A27, CABLES2, UBE2C, LSM14A, TNIP1, GABPB2, ACAP2, OGFOD3, ACBD5, CSNK1G1, UPK1A, BZW1, TWSG1, KIAA1549L, SF3B4, DDX3Y, COG5, HVCN1, HAT1, GTF2A2, MPDZ, SAP18, NUMB, BICC1, HSPH1, ATP6V1G1, NDC80, PLSCR2, IWS1, RNF149, TRMT10B, UBC, POLK, TMEM123, TRA2B, NAT10, GNGT1, CTNND1, POLDIP3, TAF11, FLACC1, RNF170, AQR, KPNB1, SF3B3, GTSE1, MRTFA, POLR1D, SLC35D1, SCML1, CCDC181, GALNT7, PPP1CB, IFIT5, GALK1, ADGRF3, UQCC6, TXNDC15, C1orf52, OIP5, KLHL27, ZFYVE9, INO80, OAS3, ORC3, CRLF3, CABIN1, ELL2, COQ5, SOS1, ARHGAP5, SRSF3, MVD, IFIT3, UMAD1, SLC22A17, RPL35, MYBL2, TUFM, SH3TC1, SLC30A9, SLC22A4, KCNAB1, SMG6, RAB6A, NAA15, EXD3, ANKRD45, SHTN1, SNRPD1, PDS5A, ZBTB8A, CHAF1A, CEP295, SLC19A3, STX4, SLC16A14, MRPS22, RALY, SERTAD1, FAM50A, ABHD3, RPS23, GOLM1, SERPINE3, PHLDB2, ILKAP, RPS14, BAG4, TAOK1, KCNB1, FAM177A1, ODAD4, EEF1A1, PTGR1, GSS, NAALAD2, IRAK1BP1, HARS1, NOLC1, ERH, ANKRD23, KDM1B, SENP5, RBM27, MRGBP, MFSD2B, CIMIP2A, PEX13, RCC1, WDR74, DHX15, CDK17, TRAM1, RPL13A, TOR1AIP2, MAML1, CYLD, METTL21A, MTO1, COL8A1, TNIP2, TPRX1, AMOTL1, PYURF, KLHL20, PCSK9, SRR, CRY1, KLF9, ANKRD11, UBTD2, HNRNPF, RPS10-NUDT3, ECD, PSMB5, SLC20A2, PGAM5, MCCD1, RPL15, PEDS1, DCP2, POLR3D, ASXL1, LIPA, GMPS, TMEM101, DMAC2L, CENPH, ZFPL1, CLEC2D, SLC25A46, CLASRP, TRMT6, NOXA1, ANKRD10, RPL37, RASL11A, DHDH, RBX1, C4orf46, CHIC2, FAM111B, RPS6KB1, KCNIP4, TRNAU1AP, KLHL3, KITLG, AKAP19, CDH3, MGST1, CHCT1, EIF2S2, ATAD5, GABPB1, RPS12, AKAP9, CYTH1, ARF1, FBXO4, ARHGAP45, ATP2C1, NT5DC2, CENPL, VOPP1, SLIRP, CDKL3, ZNF619, RPS20, TEX50, RPS3A, SRSF7, PECAM1, HPSE2, AFF4, HGSNAT, SNTB2, ODF2L, FRMD5, SIMC1, ZNF140, GUCD1, TRMT10C, NAV2, THEMIS2, LATS1, LIN52, ACTB, EIF2AK1, RHBDF2, DHCR24, IL34, ARPC3, MTMR11, CLIC4, ZNF143, KLF10, PRKAG2, SLFN5, MICA, RIT1, H2BC4, MGAT4B, TTC33, RPS29, CCT6A, NEDD8-MDP1, IL4I1, PCCB, GAS2L3, WEE1, ACY1, ATL1, ZNF221, LACTB, PPP3R1, PHF7, LY75, TTC28, PHKB, APTX, RNF32, FERRY3, TRIM7, HOMER2, SPTLC1, MNAT1, PYGB, SP2, ATG10, MCM8, ELF4, AP2S1, PMAIP1, LATS2, TMEM185B, MSH4, SNX3, TCP1, TYK2, H2AJ, PLA2G10, TOP2A, RTN3, PBK, YAE1, MYSM1, CLN6, MRPS25, GLI2, KGD4, ERI2, DDX50, ECHDC2, MIGA1, GRSF1, PEAK3, ZNF217, ANKRD39, STON2, KIF11, SNW1, IER5, TM9SF1, MT1X, PNRC1, NSD2, KANTR, NXT1, MYD88, ABCC3, ZFP36, GSDMD, KRABD2, ASXL2, PACS1, NR2C2, NPM1, MSH3, TMED7, USP32, SKA3, PDE7A, GKAP1, SMAD4, PLEKHG2, CNBP, ZNF621, SERINC1, NUP210L, ATP5MG, YIPF3, CDC27, ESCO2, UQCRB, UQCC5, BCL3, CDK7, TRIM14, ATM, RPL28, ZC3H12A, SET, TJP1, PODXL, NBPF1, TRMT1L, PPM1D, ADAM32, EIF4A3, HSF1, SLC26A11, CENPK, REST, CFAP53, RAPGEF6, DDRGK1, SKIC2, ATP6V0D1, ACOT7, LUC7L2, PDCL3, ZNF850, FASTKD5, TICAM1, HLA-B, TANC2, BCAR3, GRIN2C, DNAH12, SKA2, MAFF, HIKESHI, HROB, U2SURP, BRIP1, SH2D5, HGH1, CAPRIN1, PDSS1, RAD21, ACTR8, FKBP8, KLHL5, TIAL1, NR2F6, INTS2, SEC63, SC5D, AP2A1, MXRA7, APOL1, GINS1, HELZ, DNAJA1, PSPH, WDR41, RNPS1, CEBPD, USP16, GPATCH11, PLCH1, NCAPD2, DDHD2, ANKRD42, RAD51, SECISBP2, PPP6R2, SLA2, MRPL50, SPAG9, HSDL2, NT5C2, TIA1, ADK, TXNL4A, TBC1D8, GALM, STARD7, TBX18, STARD9, EFEMP2, GTF3C2, CSE1L, SGO1, SPDYA, PDK3, SLC35G6, BAG3, PPIL4, LMF2, ACBD4, SELENOV, RNF115, QNG1, RGS20, SPIDR, CD59, PCID2, LDLR, GLG1, SLFN11, TMEM219, NCOA4, RFXANK, PKNOX1, MILR1, DDX27, SRP68, MTIF3, OOEP, H2BC11, G3BP1, RABEPK, UBE2V1, GIPC1, TBC1D22B, LRRC8D, CNOT2, DEAF1, TMED5, CDCA2, MCM3AP, PKD2, VMP1, C18orf32, TXNL1, BABAM1, UBOX5, PDE12, PIAS1, IFI44L, ARFRP1, CCL5, ZNF682, SUMF2, SLC26A2, CLTA, WASHC5, DNAJC5, EPHB1, PLSCR1, HMGCS1, CHKB, DNAJC9, MARS2, DEPDC4, METTL23, GTF2H1, XNDC1N, RIGI, UBE2D3, PORCN, ZNF417, KCNS1, MPV17L2, OR5AU1, YTHDF1, RELA, STYK1, C20orf173, TMEM129, NUCKS1, HLA-DOA, OAZ1, EIF3I, RNF114, TULP2, WDR76, ACAT1, BNIP3, MAP4, CRIM1, SAP30, ZNF155, ZNF483, LENEP, PDE5A, RBKS, SYN2, FAM227B, LTC4S, CRLF1, HEXA, CRYBG2, RPS26, UGCG, FNIP1, DNAJB6, SUPT16H, DUSP1, SLC7A5, ARHGEF10, CLASP1, TRPM7, KHDRBS1, ARHGDIA, ZNF3, SLC38A1, EFCAB12, GNE, CACTIN, MOK, EFEMP1, MARK3, ANKRD13C, UBXN2A, RBMX2, CCDC150, SLC39A2, IFIH1, TGIF1, VARS2, MAIP1, NEU1, GAPVD1, FAF2, CYP51A1, NXPE4, TRIM59, RHOBTB3, PARPBP, KDM4B, MARCHF6, TMBIM6, SMAGP, DIP2A, BCL2L1, DYM, RIOK3, CRYZL1, CXCL2, SNAP23, TECPR2, CXADR, HSP90AA1, ANKRD65, UBE2K, NUDT2, MPRIP, NUDT3, BTG3, MTBP, FBXO5, SS18L2, CFAP210, RSRC2, PLA2G6, SCMH1, MID1, HEXB, REV3L, ZBTB16, CENPF, PLIN2, CYCS, VHLL, LMLN, CXCL1, ANKRD34A, OR7E24, NFAT5, NKTR, RAD54B, NIM1K, HSD17B12, RMND5B, GLMP, ALDH3A2, MCMDC2, XRRA1, H2AC11, ITGB3BP, CEP83, CAP2, PLPP1, NCEH1, LANCL2, H2AC21, STRN, SRSF4, NCAPH, AASS, COPA, PLSCR3, B3GNT7, RNF10, GOLM2, SLC44A4, TXNIP, KARS1, CENPQ, DHCR7, ARMH4, ST7L, COMT, FUS, CCDC59, RBM14-RBM4, TMEM230, SPRYD7, CST3, KPNA4, PDE6D, C3, CNIH4, STAU1, ERMP1, LSS, RAB5A, HSPA13, UBAP1, ZNF431, SMC4, TIMP4, MRPS30, RAB23, ZNF251, PDE7B, INCENP, SEC22C, MXI1, DLGAP5, C17orf67, NUSAP1, SERHL2, RHCG, SIPA1, TRIM65, GFOD2, DDX60, TAP2, RBCK1, SDHD, RPS27L, BLTP3A, ZNF267, PPARA, GRAMD2A, TRIR, PATL2, VRTN, PI4K2A, SLC25A17, STXBP5L, SENP2, MFSD8, AGRN, S100A11, SRSF2, CSNK1G2, FOXM1, JUN, PABPC1L, ARID2, H3C12, DAPP1, ZNF552, BNIP3L, ESYT1, PRR3, FASN, UBE2B, HNRNPK, TUBD1, TNS3, BTAF1, PSMD12, MAPK1IP1L, GIPC2, RPRD2, IL12RB2, ECHDC1, UBB, HRH1, EPS15L1, NELFA, FEM1C, MIEF2, CEP131, ETF1, POLH, SLC71A1, NT5DC1, HSPE1, HEATR5B, VPS13A, TCEAL3, ORC6, TOMM34, ERCC8, TRIM69, RPL9, ZNF789, PHACTR4, SREBF2, KIF1C, SHBG, THEM4, XPO1, DDX46, CERT1, OIT3, CAP1, TMEM167A, RHNO1, TMPRSS9, CXCL3, IRF9, DDX3X, SULT2B1, ASPM, CCDC124, NECTIN3, YY1AP1, BCL2L2-PABPN1, STAG2, EYA4, SNX8, FDXR, PPP4R3B, SQSTM1, DKK4, IFIT2, ALCAM, PSMD4, KDF1, MICALL2, RAB22A, HMGCR, PXDC1, FGF18, HSPA4, INTS6, NHERF1, MTRFR, RNF24, UBE2S, TXNL4B, AAR2, SERPINH1, KIFC1, ZNF14, CCDC125, PRKCA, TARDBP, FDFT1, SMU1, SLC25A10, CPAP, DHTKD1, PI16, PXMP2, FAM216A, ZFAND3, MYO16, ARHGEF28, SCAI, CRLS1, FAM193A, PKN3, B4GALT5, ATP6V0E1, FRMD8, HSPA6, DYNLT2, PCGF6, ZNF721, HECTD4, ZBTB35, ZNF20, IRAK2, RTF1, PIGT, KANSL1L, HSPA9, POLQ, PTP4A1, TXNRD2, GDI2, TERF2IP, RERE, PSMA6, PLK4, LDB1, KDM3B, TUT7, ZNF91, FRG1, RNF123, CNNM3, ZNF518A, MATR3, ACAT2, DAZAP2, TAC4, BDH1, SLC35A3, PROSER2, FSIP1, ZFAND6, H2AC17, DIPK1A, TSG101, DNAJB1, SPAG1, NEMP2, LPIN1, PROZ, CELF1, UEVLD, GATAD2B, WBP2, BPTF, PIGY, PLK2, ZNF337, NAP1L4, GAA, USP45, TRIM26, PPIG, ACTG1, BTF3, CASC3, ZMYND8, EGR1, COX20, WDR20, TMEM79, VPS37A, RABEP1, TMEM39B, WDHD1, POLR2A, SNX19, DNAI7, PLCG1, CCN1, N4BP2L2, HDLBP, TAF7, NEDD8, CHD2, ACAA1, RPL37A, MICU1, NCAPH2, IDH3B, P4HA1, GATAD2A, IFI16, SERP1, LRRD1, ZNF586, PABPC1, SMC5, LMAN2L, CTDSPL2, CCDC73, PGM3, DBF4, GBF1, ADRM1, IER2, CENPI, MPHOSPH9, ATF1, VDAC3, RIOK2, HDHD2, MTRF1, SGO2, TECR, USP34, ATP5MC1, DTD1, CTNNB1, LY75-CD302, H2AC25, SNRPB, PICALM, TRIM37, ZBED11, RNF4, NFE2L3, PRSS37, POLB, PUM1, MYLK3, MANBA, COPS2, STRADA, NECTIN2, TXN, NAA60, CAND2, SHCBP1L, CHLSN, SYF2, GRB2, BRWD1, ABHD18, GFUS, HAUS4, RPL38, C8orf89, CUL3, KIF24, HEXIM2, CDC42SE2, GYS1, FERMT3, STAT3, NRBP2, MSMO1, RMDN1, TEPSIN, TMEM267, NGDN, HSP90B1, TATDN1, MTCP1, ZNF212, UTP4, ZNF460, MARS1, DNM1L, BOD1, KPNA6, TIGD3, ZNF211, KIF20B, IFITM2, SMARCA4, DOP1B, LAMA5, PHYHD1, ERGIC3, ANKHD1-EIF4EBP3, ABCD4, TFPI2, CAPN12, SNX2, ADAT1, PTPN1, SLC12A7, RAB10, DENND4C, LAMTOR3, CHMP3, CDC42BPA, SCARA3, DARS2, INSIG1, MFAP1, NOSIP, UBXN8, AHRR, CCDC102B, EPC1, DLG2, H4C8, ATRIP, ATL2, E2F6, LARP1B, ZMPSTE24, ZNF628, HEXD, SMURF1, SLC12A6, RUVBL2, PLOD2, ASTN2, MGAT4A, HSPE1-MOB4, ALG6, OAS2, ST13, FAR1, ZSCAN21, HPS5, ATF2, GGT1, IHO1, CDV3, ZFYVE16, OSTC, PPP6R3, PIGG, TMEM126A, PPM1E, TMEM165, ARFGEF1, PI4KB, TMEM216, ANXA7, DCBLD2, PAICS, DHX34, MIB1, STPG3, PRPF40A, TRAP1, HSD17B7, SMG5, PRKD3, NUDT13, EPB41L4A, ANKFY1, FBXO33, AKAP13, H2AC20, THRAP3, ZCCHC8, CCDC134, MSH5, YME1L1, HJV, H2BC26, EIF2S3, NR2C2AP, SYT16, B3GALT4, SNAPC1, METTL15, RPS8, SLC22A3, ISY1-RAB43, TICRR, DCUN1D3, ELMOD3, NEK9, GPCPD1, PNPLA3, RPL29, ZKSCAN5, IPO7, PHYKPL, HACD3, PHC2, RPF1, RPS3, RARS1, TNS4, YWHAG, GEMIN5, STEAP1B, TMX2, FAM53A, HMMR, SP100, UQCRH, ZWINT, UVRAG, FBXO10, MRPL58, DNAH11, FGFR1OP2, KRABD5, NXPE1, CEMIP2, RFC4, THBS1, SUFU, MALSU1, CDR2L, ZNF546, MRPL18, ARRDC3, HERC5, ZNF346, LARS1, COX5A

Column: LSA-2019-00536_TableS10.xlsx-Perth_6_hour-Unnamed_7
Genes (300): PPIA, MGST1, RPS3, FAM169A, CCDC150, GLRA1, STAU1, NFE2L3, TUT7, SF3B3, OAS3, CD59, CTNND1, ZNF595, CKLF, ACOT13, OAS2, FEZ2, IFIT1, MRPL19, KIF11, MSMO1, NCAPH, OTUD4, NUDT15, CEP295, GPHN, SHLD2, THUMPD3, KLHL20, EIF2S3, UBE2E2, HERC1, ST3GAL6, BOD1, ZXDC, PTP4A1, IL18, PLA2G10, ANKRD39, MSH4, RRP36, ZNF83, BLZF1, NAALAD2, NOM1, SNAP47, TSPAN9, PSMB7, DGKI, CERT1, NUDT8, YY1AP1, QTGAL, SFTA2, SECISBP2, EPB41L4A, ACAT2, HMGCS1, KBTBD2, ANXA2, POU2F1, SLC20A2, PUM3, MCM3AP, ZNF721, CLEC3B, PDK2, KPNA4, CRIM1, ALCAM, TSPAN14, CDCA8, RPS23, STAM, TCERG1, ZNF546, SCYL3, IFI44L, NLRP2B, IFIT2, DNAJC9, ITFG1, B2M, TP53RK, DNHD1, SH3D19, RPL37A, GSTO2, IFITM2, COA5, SLC5A8, IFIH1, RPL27A, ITGA3, RBMX2, MICOS10, RMDN1, NRBP2, LDB1, INTS6, ZPBP, ZNF589, RANGAP1, CMTM1, PSMC4, TTC28, EPHB1, MECP2, AASS, HSP90B1, FDFT1, IVNS1ABP, CDK14, SEM1, SWT1, GOPC, SGO1, TICAM2, RASAL2, SLC13A3, EXOC8, CDKL3, ABCE1, EIF5A2, EXOSC3, HELLS, LZIC, SLC16A12, IFITM3, REST, LAMTOR1, ARHGAP29, EEF1A1, FAM111A, LAMB2, GCFC2, GCN1, UBA52, PLCH1, IFIT5, ANKRD17, NOA1, TADA1, RBCK1, LMBR1, ACY1, TMED7-TICAM2, PARP14, CNNM3, MANBA, HSDL2, PLK4, GNL3L, DNASE1L1, ASIP, H4C8, PGD, RPP30, IDI1, EXOSC7, ZNF431, MAPKAPK5, CKLF-CMTM1, RNF32, RPL15, CRYBG2, TMED6, VARS2, CDK1, PLSCR2, PPIG, DCAF16, NIP7, RSRC1, ABHD14A-ACY1, DENND4C, LRRD1, BCAR3, MAIP1, RPL10, PUF60, GALNT7, LIMCH1, EMC2, TMPRSS2, GSTO1, ZNF845, SP100, RBM19, KCNS1, LSM8, STAT1, EFCAB13, WASHC5, STAC, STXBP5L, UQCC6, LRRC75A, CRLF1, FASN, TAP2, GIN1, IFI44, LRRC51, NEDD1, ODF2L, DARS2, CRLF3, HOMER2, PLSCR1, PRSS37, RPL29, MELK, KIFC1, AKAP9, ATG10, CSNK2A1, SH3TC1, HBS1L, RAD50, SIL1, ZFAND3, ACO1, GLS, ZNF337, NXPH1, INPP4A, ANKRD23, AGBL3, LIPA, GLMN, ASPM, MED14, MTO1, RCC1L, HMGN4, RIGI, TMEM185B, HLA-A, WWP1, NIM1K, HPSE2, TBCA, FBXO5, HDDC2, KIAA1549L, DYM, RPS20, NECTIN3, NEK2, SLFN11, CENPQ, NME6, DTL, TPTEP2-CSNK1E, MXD1, GALNT10, MED21, ARRDC1, NKIRAS1, IFITM1, JDP2, FAM149B1, STEAP1B, CTNNB1, DCLRE1C, SLC25A12, RPL13A, MRPS22, RPRD1A, AKIRIN1, SERPINE3, BUB3, INPP4B, CFAP210, HAT1, BOLL, RIOK2, EGR1, ULK4, ZEB1, SNRPB, EIF2A, ZNF169, SERP1, TRMT10B, CYP51A1, TMEM161B, DBF4, MROH1, CYREN, RPS11, LOC122539214, SMG9, TMEM123, ZNF221, S100A16, PHF1, TDRP

Column: LSA-2019-00536_TableS10.xlsx-Perth_24_hour-Unnamed_7
Genes (892): COPS2, ADGRA3, GRK1, GCN1, NCAPG, MYO9A, DEK, ZBTB35, RPS8, CRLF3, NXPE4, DEFB131B, UBE3A, THUMPD3, RCC1L, MBD3, FAR1, TUBB6, FRG1, PAIP2, PIAS1, PSMD12, CENPQ, NEDD1, MRPL14, TBCEL, LMBRD2, MAML1, AFF4, SLFN12, VRK2, YY1AP1, RPS29, RPL38, USP15, THAP9, FAM111A, STXBP5L, RPL21, SMC3, ZC2HC1B, CSTF1, PDHX, CDCA2, CBFB, TSSC4, KLHL20, GLYAT, DENND4C, RPL28, MSH4, ARMH4, ATF2, UBE2D3, CENPK, SLC3A2, NOAZFP, MRPL50, RBCK1, DDX17, ADAM32, GLO1, PPP1R15A, EXOC5, ATRX, TSPAN9, ANKHD1-EIF4EBP3, PSMB1, GJC2, GPHN, TMEM230, TOMM70, DYM, MTCP1, CNMD, TATDN1, DNAJC9, PRMT2, CCDC181, TPD52L1, SEMA4D, CCNB1IP1, CDK7, COX7C, ZNF431, POLG2, PLPP1, ADIPOR1, FGF18, DTL, RNF169, PPM1E, BCAS4, CAPS2, CDV3, ACSS2, LIPA, SCD, TNFRSF10B, BICD2, PHF20L1, SH3RF3, RNF14, CENPI, SLC35D1, HMGCS1, ART3, P4HA2, DNHD1, FICD, CALM2, LIMCH1, GLIPR1L2, ATF4, COL23A1, TACC3, LRRC51, SMAD4, YTHDF3, NUSAP1, RPL10, LTBR, CEMIP2, TRAM1, DHX9, MRPL58, CKAP5, UBE2S, SRBD1, TMEM140, ATRIP, DDX3Y, CRIM1, KDM3A, SCLT1, INTS12, C1orf52, HERC1, EFCAB8, TXNDC17, ZBTB16, CUL5, ATP4B, POU2F1, LSS, YIPF5, ACAD11, EIF2A, FNDC3B, HLA-A, ITGA3, PTK2, REPIN1, HEXB, IFITM1, MRPS15, KANTR, SLC39A2, CLGN, TGM6, DNAJC5, PPP2R3A, RPL6, TMEM165, ACOT13, RAB5A, TDRP, VARS2, DLG2, MYH10, SURF1, GPSM2, CSE1L, CEACAM19, FAF1, METTL15, HSD17B4, TAF1B, MALSU1, UBE2V1, DARS2, CCDC150, PANK2, RUFY1, TBCA, PPP2CA, MRRF, RASA1, PPIA, DPYSL2, OGFR, RDH16, CPAP, NUF2, PSMC4, TCEAL3, AKT2, ECHDC2, IL12RB2, CKS2, NADK2, PLSCR1, UQCRB, GPCPD1, APMAP, ZNF511-PRAP1, RPS3A, STT3A, LDB1, BAAT, NCOR1, RPS12, ELOVL5, RNF24, ENTPD4, ZNF776, RPL15, ZXDC, MRPS14, MCM8, RIOK2, NXT1, SART3, KCNB1, TRIM7, CRYBG2, SNX2, INTS8, NIT2, PIGZ, SMYD2, RAD50, UBA2, KCNS1, TRA2B, RPGRIP1, IVNS1ABP, G2E3, ANKRD12, PCNX4, UMAD1, RBM22, CNOT12, ANKRD23, COG5, GALNT1, TRIM59, B4GALT5, AZI2, MAIP1, RPL26, CAMTA1, PTPN1, KRABD2, ADAM9, WDR75, RNPC3, VAPB, RCCD1, SLC22A3, HMGB1, DHX15, DIAPH3, CHEK1, SUPT20H, ZHX1, PGM3, UGCG, CLOCK, ULK4, BCL2L2-PABPN1, RTEL1, ANKRD39, MINDY3, FBXO10, INPP4A, PCID2, SPG11, ERAP1, RPS14, IFIH1, PSME2, CCNC, NAMPT, PGD, RECQL, GLCCI1, HIGD1A, TMED7-TICAM2, STOM, INVS, AKIRIN1, PSEN1, RAPGEF6, PYROXD1, TAF15, EIF2S2, HAT1, NUDT13, MKI67, VMP1, PEX11B, AOX1, TSLIG2, CANT1, SECISBP2, COA5, CHD2, ADAR, MAD2L1, ECD, CENPH, LRP11, PLK4, MX1, TXNRD1, SDCBP2, INPP5F, MICOS10, DAPP1, BCLAF1, CHIC2, ABCA13, UGGT2, MPHOSPH8, TPX2, RNF213, USP34, AOAH, PRRC1, TMEM161B, EYS, PNRC1, NAA15, SLC26A5, AAR2, C8orf33, REC8, CXADR, ANLN, ZNF518A, BDH1, ECHDC1, BORCS6, DNASE1L1, GALNT7, SERP1, ITGA1, PDK2, SCNN1A, KAT7, ARMC7, SLC25A27, TRIM69, ARPP19, CGAS, ZNF283, KLHL5, COPS8, TTK, BIRC5, ESCO2, MTUS1, PRKRA, KLB, PRSS37, RPL7, MIER2, CEP295, RPL9, MRGBP, ZNF721, SLFN11, SDC4, TTC33, CFAP119, MTHFD2L, CCNL1, BRIP1, KPNA2, IKBIP, TULP2, TPTEP2-CSNK1E, LAMTOR1, PSMG2, SCFD2, DCLRE1C, TDP2, MKLN1, RPS15, ATG12, SH3D19, CCDC138, METAP1, TRAF6, CAST, FAM76B, PMS1, HSP90B1, QTGAL, RNASEH1, TMEM101, PAK1IP1, NUP210, RPS23, TAP2, SPDL1, ACO1, PEX13, AASS, ZNF112, NFE2L3, CKAP2, TIGAR, PABPC1, C17orf67, DAPK1, RFC4, PTTG1, UBA52, HJURP, TTC28, RARS1, ATP23, PELO, HNRNPH1, CETN3, STEAP1B, RPP30, IFI44, MBD5, PNPLA3, CCDC12, RAB2A, FDFT1, ZNF235, POLR1D, POLR1E, VAMP3, HSPA14, HLA-B, CRLF1, MIER1, MRPS22, MED31, RPRD1B, AMD1, RHEB, SLC9C2, VOPP1, RBM18, TCF12, PCNA, KIF18B, IRAK1BP1, RGS20, FAM149B1, RPS4Y1, SRA1, HMGN2, GALM, CEP55, SFTA2, MXI1, CCDC59, WASHC5, GFM2, MRPS25, LCORL, GTSE1, NAT10, SNX14, ANKHD1, FAM227B, CHMP5, RNF114, TRIM37, H2AJ, MCM5, LMBR1, STPG4, AP5B1, XNDC1N, CCDC66, PRC1, APCDD1L, SCRG1, MILR1, RNF40, DDIAS, ADAM22, RALY, HDIP1, PHYKPL, GIN1, NIM1K, MROH2A, RICTOR, KRR1, CTNND1, BABAM1, KMT2E, MED21, MANBA, CHKA, TAOK2, CABIN1, PCSK9, SLC16A12, KIF11, TSPAN14, MID1, SLC25A12, YAE1, NPM1, GOLGA4, CYCS, PPIL1, DGKE, FEM1C, CTNNB1, ARHGAP29, ELAVL1, FREM3, RASL11A, IFITM3, RPL7A, CAPRIN1, ZNF511, EXOC8, SVEP1, RBM7, RFC3, ALDH8A1, LIN7C, EEF1A1, NEK2, KRABD5, SLC20A2, GMNN, UQCC6, COX5B, MED4, IFIT1, NDC80, PIGS, CENPE, IGF2BP3, SWT1, USP22, ZNF92, ZNF451, METTL23, SLC22A17, GGCT, TFDP1, PRCP, CDKN2A, PARP14, SAP30, STYK1, ELL2, TMEM123, AFG3L2, PPIG, CNNM3, CD59, CDK1, FOXN2, BNIP3, CCDC18, IWS1, MGST1, STAU1, NCAPH, SUPT16H, STK17B, PUS10, DOCK7, HSD17B11, CIP2A, ZHX1-C8orf76, BNIP1, CERT1, SMCHD1, HDDC2, ATRN, SLC25A46, CCDC7, BCL10, ZBED4, HSPA9, PLSCR2, EPHB1, RO60, SNRPB2, GLYATL3, HR, KBTBD2, AAGAB, KDM1B, XRRA1, HRH1, PTP4A1, HELLS, LRRC69, PLCH1, TRAFD1, CLEC3B, CCDC14, IDI1, APOL1, HNRNPA2B1, DSE, COL8A1, SMURF1, TMEM185B, SDHA, MRPS30, NDEL1, TMEM39A, ABCA5, RPL37, IFNE, AGPS, PHLPP1, FOXK2, B2M, GBA1, ZNF221, EHBP1, TOP2A, TASOR2, RPRD1A, HECTD4, BRIX1, HPSE2, XPO6, SEM1, PPP1R10, FASN, AKAP9, PLK2, H2AZ2, HMMR, ACTB, NUDCD1, RYK, WDPCP, CCNP, CRCP, SIL1, ARHGAP5, TRMU, RNF32, DYNLT2, SUZ12, H4C8, CNTRL, BCL2L2, SNRPB, TOP1, EXOSC7, USHBP1, SRSF2, SPAG16, ANKRD42, QKI, KHDRBS1, CPE, ZNF546, MXD1, HOMER2, JMJD6, SHTN1, LIN54, NEIL3, PKD1L3, MAPK1IP1L, PXDC1, MIGA1, CENPL, EFEMP1, KIFC1, SC5D, RPS3, BLTP1, MTDH, RBMX2, CD81, TGFBR2, PANK3, KCNAB1, CLBA1, MIMS2, CACYBP, FBXO5, GDI2, POLR1F, F13B, MTERF1, RCC1, ST3GAL6, NXPE1, TIMM21, RPS11, TTYH2, MARCHF1, ZNF155, RIPK4, ENDOV, NCAPG2, ANKRD65, PP2D1, CDK8, ACKR4, CLK1, C8orf89, RPL13A, EIF4A3, GTF2A2, TMPRSS2, NT5E, IPO7, TNPO1, RANGAP1, CSNK2A1, C4orf46, GLIPR1, AGBL3, TCP1, H1-10, INPP4B, NCBP2AS2, BTF3, NUP88, RIGI, KIF2C, STAP1, TLE1, RAD21, CFAP210, SP100, FADS2, MAT2B, SOS1, TGIF1, PDGFRL, VDAC3, CCNE2, SLC10A1, NUP54, NNMT, CYREN, RBM8A, BNIP2, E2F6, DNAJC21, MTSS2, ENO4, MPLKIP, PEDS1, RAD23B, AUH, KIF27, IFITM2, ATP6V1G1, MSH3, ASPM, NUP98, EPB41L4A, LNX1, SMG9, IFIT2, INTS6, S100A11, FUCA2, BOD1, MAPKAPK5, KIF20B, BPNT2, ASTN2, NEK6, HSPA13, C18orf21, DEPDC1, NR2C2, HBS1L, MTAP, NELFA, DUSP3, NT5C3A, SFPQ, GNL3L, EIF2S3, NCBP2, ATXN7L3B, BCAR3, HMGCR, ANKAR, NME9, OSGIN2, ZNF195, MSMO1, IFI16, NKIRAS1, DCAF17, ALDH3A2, CNOT2, MCM3AP, SERPINE3, LOC127814297, IRF9, FAM169A, UTP23, UBE2G2, OAS2, SRSF7, HLA-C, TMX1, SLC25A24, GLS, ATG10, PHF3, RABEPK, DBF4, OXNAD1, IFI44L, CNOT11, OAS3, NAV2, KIAA1549L, KDELR3, LRRC75A, LRRC8D, CREBRF, RNF31, KNSTRN, SASS6, KPNA4, PTRH2, SCFD1, MZT1, RBM39, ANXA11, NLRP2B, RGMA, VCP, NCR3LG1, HMCES, SPDYA, DAGLB, PHOSPHO2, GLRA1, TRIM25, COPB2, MROH1, INCENP, RNMT, UNC119, PDE4D, GTPBP4, STT3B, TPT1, COQ10B, SRP9, RPL37A, UBE2C, TUBGCP2, AP1AR, FLNB, IFIT5, SMAD5, MTO1, STAG3, TPR, SMC2, SREK1, LAPTM4A, AGGF1, OPN1SW, RC3H2, BAG2, POLR3E, MRPS26, SLC22A5, TM4SF19, SMC4, MTIF2, YTHDC1, ZNF267, ALDH3B1
